Gene lists read by software from the paper's tables and supplementary files (Rummagene). Names were converted to human gene symbols, whatever the organism studied; row order is not kept.

Genes (513): CYP2C9, GK, TM7SF2, GPD1, HACD2, MBOAT2, ATP10B, COMTD1, ECHDC2, CYP2E1, CYP11B2, DGKQ, CYP19A1, CYP4F3, ACOT8, NSDHL, ADH4, PCYT1A, PGS1, OVCA2, DGKA, HSD17B3, ATP8A1, IDI2, RBP2, LPL, DGKG, ACSS2, PLB1, PCYT2, AADACL2, SMPD4, CYP2R1, CYP1B1, CYP7B1, PPT1, ENPP1, HMGCS2, DHCR7, PLSCR2, ADH1A, ALOX12, ENPP6, CEL, PLSCR1, GPX2, PEMT, ALDH2, AGPAT3, PLCE1, AKR1C1, PLA2G2A, ASAH1, ATP8A2, GGT5, ARSF, ACADL, CYP2U1, PLPP3, PTDSS2, PNPLA4, ARSD, LIPN, PLA2G1B, MGLL, GPX6, OXCT2, CPT1B, ALDH6A1, PLCL2, GLB1L3, ARSG, GLB1L, TG, UGT2B28, CYP24A1, PAFAH1B2, CYP1A1, CYP4F8, ACOX2, SPTLC3, DCXR, GALC, GCDH, ATP8B2, CYP27A1, CBR3, OXSM, ACSL4, NEU2, ATP10D, LIPM, BCHE, PMVK, LTA4H, UGT8, FASN, PTGS1, LPIN3, ATP9A, DGAT2L6, AKR1C3, KATNB1, ETNK2, CYP4A11, DEGS1, ALDH8A1, STS, PISD, SCP2D1, AKR1C4, ELOVL1, HPGDS, NDUFAB1, FADS1, ELOVL7, ALOX12B, SCD5, CRABP2, ACAD10, CYP11B1, UGT1A6, HACD3, ACADVL, LPCAT3, CYP11A1, ALDH3B2, TAFAZZIN, LPIN2, EPHX4, MECR, GPAM, SLC27A5, DGKB, ACHE, MAT2A, AKR1B10, ARSA, HSD17B6, PLPP1, BDH2, WWOX, DEGS2, HACD1, ADH1C, PNPLA7, HADHA, EHHADH, AGK, WDR88, FADS2, MBOAT1, ADH1B, UGT2B10, ELOVL5, PLA2G3, JMJD7-PLA2G4B, CYP51A1, PLA2G4A, AADACL3, EPHX2, UGT2B15, CYP27B1, LPIN1, TECRL, PPT2, UGT1A4, ALDH9A1, UGT2A3, MBOAT7, DHRS12, UGT2B17, ACSL6, GPAT4, SPTLC1, SOAT2, PLA2G4B, SC5D, FABP2, GNPAT, PNPLA6, ACSBG1, CYP17A1, OC90, ELOVL4, PTGDS, CPT1C, BAAT, PLCZ1, CERS2, SRD5A3, SULT2B1, GLYCTK, LCLAT1, GK2, PLD4, FAXDC2, CYP4F22, AWAT2, SLC27A4, PLSCR5, LSS, HSD17B10, RBP1, MOGAT1, UGT1A1, MOGAT2, UGT3A2, ALDH1A2, CYP27C1, ELOVL3, PLA2G2C, GPAT3, PLD2, ACADM, ALDH1A3, CROT, PTGIS, MOGAT3, PTGS2, CYP3A43, LIPG, PECR, CHKB, GGTLC2, CRABP1, ENPP3, DGKH, PLCXD2, CYP4F12, GGT1, SOAT1, DHRS4, ENPP5, AKR1C2, SULT1E1, AKR1A1, POC1A, HSD11B2, ACAD8, ADH7, HSD17B8, SRD5A1, EBP, LYPLA1, PLA2G12B, GPAT2, SDR16C5, ALDH7A1, HADHB, CYP4F11, ATP9B, ACOT2, DHRS7C, CYP4V2, NEU4, NCEH1, ENPP4, PLSCR4, FA2H, ECI2, GLB1L2, ACSL1, CYP2C19, DHCR24, ECHDC3, NAGA, CDS2, DGAT2, ACADS, HSD3B1, BDH1, CERS6, AGPAT1, CYP3A7, GGTLC1, ACAA2, HSD17B1, PNLIPRP3, RBP7, ADH5, ARSH, PLCB4, UGT3A1, PHOSPHO1, ALDH1B1, PLA2G5, SPTLC2, ALDH1L2, NPC1L1, SMPD3, CYP39A1, CYP7A1, PLA2G4E, AKR1B1, ACSL3, ACAT1, SGMS1, UGT1A8, IDI1, UGT2B11, ASAH2, PLA2G10, AKR1D1, GDE1, ADH6, GPX1, NEU3, LIPK, MVK, UGT1A7, UGT1A9, SGPL1, SLC27A1, GBA1, SMPD1, DDHD1, PNLIPRP1, SQLE, ALDH1L1, ATP10A, TKFC, ALDH4A1, OXCT1, HADH, PLCL1, AGPAT2, ACER3, ENPP2, ETNK1, LCAT, DAGLA, CERK, NEU1, ACOT7, HSD3B7, ACSL5, TECR, ACOT4, FADS3, PLA2G6, ADPRM, ACOT6, ENPP7, DGKE, CYP8B1, RBP5, ELOVL6, CYP2B6, ECHS1, CPT2, CDIPT, UGT1A10, GPX5, HMGCS1, TBXAS1, PLD5, LTC4S, GAL3ST1, ACOX3, PAFAH1B3, NLGN2, GPX7, ATP8B4, SMPD2, MSMO1, ACACB, GPX3, CYP3A4, ACADSB, AUH, CYP4A22, CYP2C18, ALOX5, B4GALT6, GLA, HSD11B1, ACAA1, PLD1, PCYT1B, CERKL, HSD17B12, ARSL, POC1B, AGPS, FDFT1, SGPP1, PAFAH2, HSD17B4, PTGES, HMGCLL1, PTGES2, HSD17B2, CYP4F2, PLA2G15, PNPLA3, LPCAT4, AADACL4, CYP21A2, ACOT1, DHRS4L2, ACSF2, LPCAT2, HSDL2, LIPF, WDR38, ALOX15, GPD2, ACSF3, ACOX1, B4GALT5, ECI1, HSD17B7, PLCXD3, ACSBG2, SELENOI, GLB1, SUGCT, SGMS2, GGT7, CEPT1, PLCG2, PLD3, NPC1, SPHK1, CYP2C8, ACER2, SGPP2, AGPAT4, SCP2, NLGN1, PLA2G12A, DHRS1, COMT, NLGN4X, LIPE, PLCXD1, AGPAT5, PLA2G2F, PLPP2, CYP46A1, AWAT1, CHKA, FAR2, CYP1A2, GPX4, DGAT1, ALOX15B, CDS1, DGKZ, LYPLA2, CERS1, PLCG1, SPHK2, UGT2A1, LIPA, CERS4, ALDH18A1, SCD, CYP3A5, CHAT, SPAG16, ELOVL2, DGKD, CERS3, DHRS2, PLA2G2E, NLGN4Y, CBR1, CHPT1, PLA2G2D, ALDH1A1, HACD4, AMACR, CPT1A, DAGLB, NLGN3, ACER1, EPHX3, PNLIP, AADAC, ACAT2, DHRS7B, MCAT, DGKI, PLSCR3, PLA2G7, HMGCL, HSD3B2, NAPEPLD, PTDSS1, GGT6, ALDH3A1, LIPJ, CH25H, UGCG, LIPC, KDSR, FAR1, CRLS1, LPGAT1, MAT1A, UGT2B7, LPCAT1, GPD1L, OLAH, PNPLA8, PAFAH1B1, CYP2J2, ALDH3A2, UGT2B4, CERS5, HMGCR
Column: 1471-2164-14-164-S3.xls-lipid_gene_id_list-Unnamed_1
Caption: the human, mouse, rat and Drosophila genomes using Ensembl BioMart (Methods). Eventually, 581, 585, 56**3**  Additional file 3: Table S2Lipid metabolism genes in 5 model organisms. All genes IDs were unified as Ensembl gene ID. Respectively, 581, 585, 563, and 428 lipid metabolic genes were present in the human, mouse, rat, and Drosophila genomes  Click here for file

Genes (84): GLA, CYP24A1, MOGAT2, PNPLA3, PTGDS, ACADM, AGK, UGT1A1, CYP11B2, PLCE1, GK, PLA2G1B, LPIN3, UGT1A6, ACADS, ACSS2, LPIN1, UGT1A9, ALDH2, CYP11B1, UGT1A10, NPC1L1, UGT1A7, RBP1, PTGES2, CEL, SLC27A4, DGAT1, ATP10A, ELOVL6, FABP2, CPT2, DGKD, CYP19A1, AKR1B1, PPT2, SOAT1, COMT, LIPG, SCD5, ALDH1A1, SCD, CYP2C19, GPX1, AKR1C2, EPHX2, UGT1A8, LCAT, HSD3B2, SOAT2, ENPP1, CPT1C, HADHA, CYP2C9, PLA2G4A, BCHE, UGT1A4, PLA2G7, SMPD1, PTGS2, LPIN2, FADS1, LPL, GPD1, ECI2, CYP4A11, PTGIS, HSD3B1, ASAH1, HMGCR, FASN, HSD11B1, ALOX12, LYPLA1, LIPE, GPD2, NCEH1, GPAT3, CYP17A1, CYP3A5, LIPC, NPC1, HSD11B2, ALOX5
Column: 1471-2164-14-164-S5.xls-lipid_disease_genes-Metabolic_disease_related_lipid_genes_list
Caption: In humans, 97 of the **5**  Additional file 5: Table S3Lipid metabolism genes related to human metabolic diseases in humans, C. elegans, mice, rats, and Drosophila. Respectively, 97, 94, 128, 107, and 97 lipid genes were overlapped with metabolic diseases in human, C. elegans, mouse, rat, and Drosophila  Click here for file

Paper: PMC3602672
